Paper: PMC8343236
Gene lists read by software from the paper's tables and supplementary files (Rummagene). Names were converted to human gene symbols, whatever the organism studied; row order is not kept.

Column: Data_Sheet_2.xlsx-A_immune_genes-Target
Caption: Medium, and Immunity_L (Immunity Low) (The reference gene list can be obtained in the **Supplementary Material A**)  Click here for additional data file
Genes (28): CCL17, CD4, CD2, CXCL10, CMA1, IL12RB2, IFNG, CCL5, BACH2, ITM2C, CD83, PMCH, CLEC4C, PDCD1, PRF1, CD1A, CCL16, CD40, KLRC1, DDX4, BTLA, B2M, GPR146, CD8A, IDO1, HLA-E, EVI2B, VSIR

Column: Data_Sheet_2.xlsx-A_immune_genes-Unnamed_2
Caption: Medium, and Immunity_L (Immunity Low) (The reference gene list can be obtained in the **Supplementary Material A**)  Click here for additional data file
Genes (26): SELP, TPO, CXCR3, TMPRSS6, CCL22, HSD17B11, GZMA, LAIR2, HLA-A, LAG3, CD1E, CD68, CD19, LAMP3, IFIT1, CD274, VSIR, KLRF1, CXCL13, CD226, BANK1, MS4A2, CD38, CD58, PLAT, TBX21

Column: Data_Sheet_2.xlsx-A_immune_genes-Unnamed_3
Caption: Medium, and Immunity_L (Immunity Low) (The reference gene list can be obtained in the **Supplementary Material A**)  Click here for additional data file
Genes (23): CD8B, TGFBR2, GZMB, CTSC, CXCR5, CD209, IFIT2, CD160, CD70, CCL1, TPSAB1, AHR, LGALS9, CTLA4, CLEC5A, BLK, TAP1, CD27, SMAD2, HLA-C, THEMIS2, CCND1, KDM6B

Column: Data_Sheet_2.xlsx-A_immune_genes-Unnamed_4
Caption: Medium, and Immunity_L (Immunity Low) (The reference gene list can be obtained in the **Supplementary Material A**)  Click here for additional data file
Genes (18): IL3RA, CYBB, CXCL2, CXCL10, IFIT3, TNFRSF9, CD244, LGMN, PDCD1LG2, STAT4, CXCR6, CD28, LAPTM4B, MEGF9, BTLA, GLYR1, ICOSLG, CCL13

Column: Data_Sheet_2.xlsx-A_immune_genes-Unnamed_5
Caption: Medium, and Immunity_L (Immunity Low) (The reference gene list can be obtained in the **Supplementary Material A**)  Click here for additional data file
Genes (16): CD40LG, CD79A, PLAUR, ICOS, CD274, SLAMF1, CCL14, MNDA, FUCA1, IRF7, CD38, HLA-DQB1, NECTIN3, TFRC, GATA3, CXCL13

Column: Data_Sheet_2.xlsx-A_immune_genes-Unnamed_6
Caption: Medium, and Immunity_L (Immunity Low) (The reference gene list can be obtained in the **Supplementary Material A**)  Click here for additional data file
Genes (17): CD80, AIM2, CXCL9, ICOS, RNF145, HLA-DQB2, CD79B, IRF8, ISG20, CTLA4, IL12RB2, F5, TGFBR3, IL26, NLRP12, GPNMB, TNFSF14

Column: Data_Sheet_2.xlsx-A_immune_genes-Unnamed_7
Caption: Medium, and Immunity_L (Immunity Low) (The reference gene list can be obtained in the **Supplementary Material A**)  Click here for additional data file
Genes (16): GNLY, NETO2, TIGIT, HS3ST2, SLAMF1, IL11RA, LILRA4, HAVCR2, PDCD1LG2, FCRL1, PADI4, LTA, HLA-DQA2, MX1, TNFSF15, MMP7

Column: Data_Sheet_2.xlsx-A_immune_genes-Unnamed_8
Caption: Medium, and Immunity_L (Immunity Low) (The reference gene list can be obtained in the **Supplementary Material A**)  Click here for additional data file
Genes (16): LAG3, SELL, KLRD1, ADAT2, MX2, ICAM1, CSF2, PHEX, TNFRSF18, TIGIT, FCRL3, LGMN, CCL11, GZMB, HLA-DQA1, TNFSF18

Column: Data_Sheet_2.xlsx-A_immune_genes-Unnamed_9
Caption: Medium, and Immunity_L (Immunity Low) (The reference gene list can be obtained in the **Supplementary Material A**)  Click here for additional data file
Genes (15): CHST2, TNFRSF25, IRF4, MX2, LAIR1, TRANK1, CD70, PLD4, RSAD2, IFNG, HLA-A, MMP9, HVCN1, TNFSF4, IL4I1

Column: Data_Sheet_2.xlsx-A_immune_genes-Unnamed_10
Caption: Medium, and Immunity_L (Immunity Low) (The reference gene list can be obtained in the **Supplementary Material A**)  Click here for additional data file
Genes (14): RALGPS2, TNFRSF4, PTCRA, TM4SF19, TNFSF8, HLA-DMA, CTLA4, TNFSF9, TIGIT, CXCL9, PRKCQ, IL12A, TNFSF10, IL33

Column: Data_Sheet_2.xlsx-A_immune_genes-Unnamed_11
Caption: Medium, and Immunity_L (Immunity Low) (The reference gene list can be obtained in the **Supplementary Material A**)  Click here for additional data file
Genes (9): ICOSLG, FCRL5, TNFSF9, NFE2L3, IL12B, CXCL12, HLA-DOB, ANXA1, TNFRSF8

Column: Data_Sheet_2.xlsx-A_immune_genes-Unnamed_12
Caption: Medium, and Immunity_L (Immunity Low) (The reference gene list can be obtained in the **Supplementary Material A**)  Click here for additional data file
Genes (8): CXCL10, TLR2, TNFRSF9, SIRPG, LIMA1, KIR3DL1, HLA-DRB1, IRF1

Column: Data_Sheet_2.xlsx-A_immune_genes-Unnamed_13
Caption: Medium, and Immunity_L (Immunity Low) (The reference gene list can be obtained in the **Supplementary Material A**)  Click here for additional data file
Genes (8): IL1R2, TNFSF14, PRF1, LPXN, PLA2G2D, HFE, BMPER, CD86

Column: Data_Sheet_2.xlsx-A_immune_genes-Unnamed_14
Caption: Medium, and Immunity_L (Immunity Low) (The reference gene list can be obtained in the **Supplementary Material A**)  Click here for additional data file
Genes (7): HLA-B, ICOS, ITGA2, STAT1, PDCD1, BMP8A, IL2RG

Column: Data_Sheet_2.xlsx-A_immune_genes-Unnamed_15
Caption: Medium, and Immunity_L (Immunity Low) (The reference gene list can be obtained in the **Supplementary Material A**)  Click here for additional data file
Genes (7): TBX21, HSDL2, MX1, CCL5, HLA-DRB5, LAIR1, CXCL11

Column: Data_Sheet_2.xlsx-A_immune_genes-Unnamed_16
Caption: Medium, and Immunity_L (Immunity Low) (The reference gene list can be obtained in the **Supplementary Material A**)  Click here for additional data file
Genes (6): HLA-DOA, IL21R, HTATIP2, LCK, TNFRSF8, HMOX1

Column: Data_Sheet_2.xlsx-A_immune_genes-Unnamed_17
Caption: Medium, and Immunity_L (Immunity Low) (The reference gene list can be obtained in the **Supplementary Material A**)  Click here for additional data file
Genes (6): FKBP1A, HLA-DPB1, TNFSF15, TRAF3IP3, CD276, IL17B

Column: Data_Sheet_2.xlsx-A_immune_genes-Unnamed_18
Caption: Medium, and Immunity_L (Immunity Low) (The reference gene list can be obtained in the **Supplementary Material A**)  Click here for additional data file
Genes (6): TNFRSF9, TIRAP, TNFRSF14, HLA-DRA, CD86, TIGIT

Column: Data_Sheet_2.xlsx-A_immune_genes-Unnamed_19
Caption: Medium, and Immunity_L (Immunity Low) (The reference gene list can be obtained in the **Supplementary Material A**)  Click here for additional data file
Genes (5): IL33, IDO2, MAL, ILF2, CCR8

Column: Data_Sheet_2.xlsx-A_immune_genes-Unnamed_20
Caption: Medium, and Immunity_L (Immunity Low) (The reference gene list can be obtained in the **Supplementary Material A**)  Click here for additional data file
Genes (5): CD276, LILRB1, LTA, PTGES, CX3CR1

Column: Data_Sheet_2.xlsx-A_immune_genes-Unnamed_21
Caption: Medium, and Immunity_L (Immunity Low) (The reference gene list can be obtained in the **Supplementary Material A**)  Click here for additional data file
Genes (6): SLC35F2, TNFRSF12A, HLA-F, CD40, CCR8, DOK2

Column: Data_Sheet_2.xlsx-A_immune_genes-Unnamed_22
Caption: Medium, and Immunity_L (Immunity Low) (The reference gene list can be obtained in the **Supplementary Material A**)  Click here for additional data file
Genes (6): HLA-G, IL21R, CD6, TNFSF12, TNFRSF4, SCARB1

Column: Data_Sheet_2.xlsx-A_immune_genes-Unnamed_23
Caption: Medium, and Immunity_L (Immunity Low) (The reference gene list can be obtained in the **Supplementary Material A**)  Click here for additional data file
Genes (6): TNFSF14, CSF3, PAG1, CD14, HLA-DMB, AHCYL1

Column: Data_Sheet_2.xlsx-A_immune_genes-Unnamed_24
Caption: Medium, and Immunity_L (Immunity Low) (The reference gene list can be obtained in the **Supplementary Material A**)  Click here for additional data file
Genes (6): SOCS2, TNFSF4, HHLA2, LAX1, BLNK, HLA-DPA1

Column: Data_Sheet_2.xlsx-A_immune_genes-Unnamed_25
Caption: Medium, and Immunity_L (Immunity Low) (The reference gene list can be obtained in the **Supplementary Material A**)  Click here for additional data file
Genes (5): PLEK, BMP3, IFIT3, CD244, ETV7

Column: Data_Sheet_2.xlsx-A_immune_genes-Unnamed_26
Caption: Medium, and Immunity_L (Immunity Low) (The reference gene list can be obtained in the **Supplementary Material A**)  Click here for additional data file
Genes (5): CX3CL1, RETNLB, CD274, PIK3CD, BCL2L1

Column: Data_Sheet_2.xlsx-A_immune_genes-Unnamed_27
Caption: Medium, and Immunity_L (Immunity Low) (The reference gene list can be obtained in the **Supplementary Material A**)  Click here for additional data file
Genes (5): BMP5, IFIT2, SLAMF1, HAVCR2, RRAGB

Column: Data_Sheet_2.xlsx-A_immune_genes-Unnamed_28
Caption: Medium, and Immunity_L (Immunity Low) (The reference gene list can be obtained in the **Supplementary Material A**)  Click here for additional data file
Genes (5): CD27, ACSL4, XCL1, CXCR2, ISG15

Column: Data_Sheet_2.xlsx-A_immune_genes-Unnamed_29
Caption: Medium, and Immunity_L (Immunity Low) (The reference gene list can be obtained in the **Supplementary Material A**)  Click here for additional data file
Genes (5): BTLA, TNFRSF10D, GPR171, OAS2, CHRNA6

Column: Data_Sheet_2.xlsx-A_immune_genes-Unnamed_30
Caption: Medium, and Immunity_L (Immunity Low) (The reference gene list can be obtained in the **Supplementary Material A**)  Click here for additional data file
Genes (5): XCL2, BATF, BMP2, REL, LGALS9

Column: Data_Sheet_2.xlsx-A_immune_genes-Unnamed_31
Caption: Medium, and Immunity_L (Immunity Low) (The reference gene list can be obtained in the **Supplementary Material A**)  Click here for additional data file
Genes (5): OAS3, TBX21, CXCL14, TMIGD2, LAX1

Column: Data_Sheet_2.xlsx-A_immune_genes-Unnamed_32
Caption: Medium, and Immunity_L (Immunity Low) (The reference gene list can be obtained in the **Supplementary Material A**)  Click here for additional data file
Genes (5): CCL28, CD2, CD28, CD44, ADPRH

Column: Data_Sheet_2.xlsx-A_immune_genes-Unnamed_33
Caption: Medium, and Immunity_L (Immunity Low) (The reference gene list can be obtained in the **Supplementary Material A**)  Click here for additional data file
Genes (5): CD48, PPARG, CXCL3, TNFRSF4, CD53

Column: Data_Sheet_2.xlsx-A_immune_genes-Unnamed_34
Caption: Medium, and Immunity_L (Immunity Low) (The reference gene list can be obtained in the **Supplementary Material A**)  Click here for additional data file
Genes (5): KLHL6, BMP6, TNFRSF25, BST2, ANKRD10

Column: Data_Sheet_2.xlsx-A_immune_genes-Unnamed_35
Caption: Medium, and Immunity_L (Immunity Low) (The reference gene list can be obtained in the **Supplementary Material A**)  Click here for additional data file
Genes (5): SLAMF6, CD274, CCL21, CD40LG, OAS1

Column: Data_Sheet_2.xlsx-A_immune_genes-Unnamed_36
Caption: Medium, and Immunity_L (Immunity Low) (The reference gene list can be obtained in the **Supplementary Material A**)  Click here for additional data file
Genes (5): CASP1, NOX1, ADORA2A, CXCL9, CD40

Column: Data_Sheet_2.xlsx-A_immune_genes-Unnamed_37
Caption: Medium, and Immunity_L (Immunity Low) (The reference gene list can be obtained in the **Supplementary Material A**)  Click here for additional data file
Genes (5): LY75, CCL23, VTCN1, PLA2G2A, SIT1

Column: Data_Sheet_2.xlsx-A_immune_genes-Unnamed_38
Caption: Medium, and Immunity_L (Immunity Low) (The reference gene list can be obtained in the **Supplementary Material A**)  Click here for additional data file
Genes (5): IFIT1, TNFRSF4, IL6, NPTN, CD160

Column: Data_Sheet_2.xlsx-A_immune_genes-Unnamed_39
Caption: Medium, and Immunity_L (Immunity Low) (The reference gene list can be obtained in the **Supplementary Material A**)  Click here for additional data file
Genes (5): CD79A, TNFRSF18, CD44, IFITM3, SSTR3

Column: Data_Sheet_2.xlsx-A_immune_genes-Unnamed_40
Caption: Medium, and Immunity_L (Immunity Low) (The reference gene list can be obtained in the **Supplementary Material A**)  Click here for additional data file
Genes (5): CD247, GRSF1, IL17RD, IL1RN, TNFSF18

Column: Data_Sheet_2.xlsx-B_1181_gene_list-1811_immune_gene_list
Caption: Medium, and Immunity_L (Immunity Low) (The reference gene list can be obtained in the **Supplementary Material A**)  Click here for additional data file
Genes (1361): SECTM1, SLC29A3, ESR2, INSL4, PDGFB, RAC3, FGF12, INSL5, NGFR, AQP9, CCR8, TFRC, GDF10, AGTR1, PLA2G2A, AKT2, SEMA6A, RXFP2, FAM3D, KLRD1, TAFA1, TNFRSF1A, TRH, FLT3, CMTM7, UTS2B, CTSG, THPO, NOS2, EBI3, GPR17, UCN, KIR2DS5, LCN6, KLRK1, IFNK, DEFB114, IKBKB, FCGR3A, PTK2, HLA-E, LCN10, RAET1L, FGF14, IL34, TRAF3, FGFRL1, SEMA4G, GREM2, HLA-DMB, PGC, PTAFR, PSMC3, LALBA, CD8A, PML, TMSB10, IL33, ACKR1, ISG15, SHC3, IRF3, SP1, CXCR3, WNT5A, CD28, TGFA, VIPR1, HSPA1A, CMA1, NCK2, PTH2R, CTF1, VIPR2, FSHR, IL10, TACR1, NR1H3, CGB5, RXRG, GAL, IFNA7, INHBA, PCSK2, HDAC1, PNOC, IL11RA, DCK, PPP3CB, NR2F2, SEMA5B, ACO1, IL12A, ZC3HAV1L, AMBN, NPY, AGT, KIR2DS4, PLXNA2, CSK, C3, IFNA17, IL1R1, KLRC1, PIK3R2, ROBO2, IFNA13, PSMD11, CSHL1, SBDS, NFATC2, CXCR4, GAST, TNF, IL9, IFNLR1, IL27, MMP12, LEPR, TSHR, NR3C1, CMTM1, MAP2K2, ADM, AMELX, NRG4, GPI, NR0B1, S100A1, GKN1, IL12B, TK2, CCL15, WFIKKN1, CRIM1, HSPA1B, TAPBP, ORM2, DEFB136, NOX5, SHC4, SEMA4C, RHOA, BPIFA3, MAP3K8, ACVR1C, FGF10, CD79A, TCHHL1, MLN, GPER1, KDR, IFNA21, IGF2R, TRIM5, NFAT5, NR1I3, PRKCA, ANOS1, CYLD, CASP3, TNFSF15, CELA1, DEFB131A, HSPA8, OLR1, JAG1, CYBB, IL19, CCR10, CD81, SH2D1A, AVP, EDN1, BMP8B, FCGR3B, IL17RA, VIM, PTH, OSMR, PGLYRP2, PENK, SEMA3C, NRTN, FABP9, HLA-DMA, SERPIND1, IL13RA2, NR1H2, BID, HTR3A, PTGER4, IFIH1, VEGFD, HLA-DOB, ESRRA, SH3BP2, PLSCR1, ABCC4, NDP, ERAP1, DEFA6, AREG, ITGB2, BMP7, LTBP1, CCL22, IFNB1, SEMA3A, PIK3R3, CBLC, AP3B1, NFKBIZ, CCN1, ADIPOR1, SAA1, PMP2, POMC, PIK3CG, CCR6, CXCL16, TNFRSF10C, PPP4C, PIK3CA, GIP, IL18RAP, S100A7A, CGA, IFNA2, TGFB1, PCSK1, OSTN, KLRC3, VAV1, BMP5, FABP5, FGF18, CHGB, RBP2, VTN, NR0B2, CYSLTR2, STC1, NFATC1, PLXNA3, IL6ST, GZMB, NCOR2, OAS1, CXCL5, CX3CR1, GIPR, IL16, GDF1, HTR3D, TEC, SFTPA1, AVPR1A, LCN2, SLC40A1, LCN12, APOBEC3H, SOS1, HCK, EPO, IL22, LCK, FGF20, CD14, IL6R, TRIM27, MC1R, HLA-DRA, MDK, RASGRP1, IL15RA, IFNL2, TXLNA, FAS, XCL1, NR2E1, IFITM1, NPPC, RARA, QRFP, IL18, IL24, KIR2DS3, DEFB130A, ACTA1, ECD, STAT3, PDIA3, DEFB4B, NRG3, PAK3, FABP3, PPARG, CHIT1, SORT1, BST2, DEFA1, PSMC2, PRTN3, LOC102724971, HTR3E, CD8B, CD1A, RAET1G, CSF3R, PLCG1, CCL28, PLCG2, GRAP2, FABP2, CD3E, HDGF, S100Z, IL4R, LTB4R2, OSGIN1, LGR5, CAT, PSMD6, KIR2DL3, TMSB4X, RARG, CTSL, TNFRSF11B, RAC1, PTGDR, CXCR2, AR, IFNGR1, PPBP, KLKB1, JUN, TFR2, RAC2, CMKLR1, EREG, TMSB4Y, NOX3, TAC1, SEMA6B, PSMC5, NCK1, CD19, LTBR, IL17RC, BLNK, CARD11, COLEC10, IL18R1, MAP3K14, DEFB132, TNFRSF8, IL36G, HRAS, MAPK8, REG3G, IL21R, GNLY, HSPA6, RIGI, TCF7L2, NFKB1, DEFB106A, PAK1, CCL3L3, LTB, NDRG1, BCL10, NOS1, MAPK3, TNFRSF19, BECN1, IFNA1, CTLA4, IRF1, S100A9, GDF9, KIR3DL1, CMTM4, ANGPTL7, PDGFRB, AEN, CETP, SPP1, FCN2, SYK, CD247, PPP3CA, ITK, RASGRP3, RBP4, CCL3L1, NR5A1, PGRMC2, RETNLB, RAF1, GLP2R, SRC, GHRL, GMFG, KIR2DL2, GHR, MC3R, TRHR, LCN15, SEMA7A, HBEGF, ERAP2, GDF3, BPHL, CSPG5, CKLF, MPL, FGF1, GHRHR, TAFA3, TRIM22, PIK3R5, IL15, CTSE, PPP3R1, NPR3, PSMD5, DEFB106B, CBLB, CNTFR, STAB2, TNFSF11, CMTM6, APOM, MIA, IGF1R, GDF7, PDGFA, PRLR, UBXN1, CBL, SDC1, S100A5, LCNL1, GCGR, CST4, CCR9, OXT, CSF2RA, ZAP70, FLT1, NR4A2, CXCL14, TIE1, RORC, PTGER1, TNFRSF1B, FYN, PYY, CCL21, DES, LEFTY2, FGFR2, PRDX2, SSTR2, IL1B, BMPR2, TMPRSS6, LGMN, GDNF, S100A10, XCL2, IL17RD, IL1A, PRKCG, HLA-F, LCP2, SDC4, RFX5, TOR2A, CSF2, CDC42, HLA-DOA, CALCB, SFTPD, INSR, DEFB125, GCG, SEMA4D, ANGPTL5, INSL3, S100A2, IL26, GLP1R, BMP15, GPHA2, NODAL, KIR2DL5A, OPRM1, PAK4, PTGER2, TAPBPL, RNASEL, VCAM1, CCR3, S100A3, HRG, IL27RA, CCRL2, MTNR1B, IFNA10, CCL5, SLC11A1, CCL20, BMP1, CD4, FPR2, CSF1, DEFA3, DEFB105B, IGH, BTC, S100A12, GNRH2, PSMC6, GSK3B, BMPR1B, LCN8, FGF2, CCL3, NMBR, CSH2, LYZ, IRF9, PDGFD, IL36RN, DEFB116, TNFSF10, FAM3C, DEFB119, LGR6, RBP5, MR1, TNFRSF13C, GRN, NRP1, NFKBIA, CCL4, JAG2, GNRH1, MUC5AC, HLA-DRB4, SEMA4A, BTK, BPIFC, GDF11, ULBP1, INPP5D, GUCA2A, ITGAL, NR2F6, BMP3, LEP, RXRA, PGLYRP1, FABP12, TBK1, SOCS1, FCGR2B, MAVS, CCL13, IL12RB2, MASP1, ANGPT1, PSME1, SCTR, IL33R, TNFSF14, ADAR, NR2C1, DEFB104A, DEFB112, MALT1, FGF7, IL17D, PTH1R, DEFB118, GH1, CR2, MMP9, IL17B, DEFB121, RXFP1, TNFRSF18, IL10RA, LCN9, PLAU, TAP1, DEFB107A, INS, AKT3, SLC10A2, FGF4, LGR4, NLRX1, ANGPTL4, KIR2DL1, ROBO3, PGF, F2RL1, PIK3CB, DEFB124, AZGP1, CNTF, ADM2, SH2D1B, FSHB, PRF1, FGFR3, CLEC11A, PAEP, CRIPTO, SEMA5A, INHA, LPA, PTPRC, PRLHR, CSF3, LEAP2, LTBP4, BPIFB2, S100A16, HLA-DRB5, CD1D, HLA-DQB1, IL11, FABP4, PSMC4, PDGFC, CSRP1, DEFA4, RARB, SLIT2, MSTN, C5AR2, CXCL6, CDH1, ITGAV, PSMD14, LTBP3, MSR1, RFXAP, TGFB3, RELB, LRP1, LTBP2, ADIPOR2, GPHB5, GREM1, BMP4, FOS, IL5RA, PSMD2, CANX, SEMA4F, SEMA3E, IFNL1, CMTM8, TNFRSF14, DMBT1, IL7R, ICAM2, NCR3, SERPINA3, IL23A, PSMC1, HTN3, CD1B, FGF5, RORA, COLEC12, MYDGF, ADRB1, LHB, GDF2, TAFA2, CSH1, EGFR, TYROBP, SDC3, PDIA2, TNFRSF11A, PRKCQ, KIR3DL2, FGFR1, CXCL9, PPARD, WFDC2, STING1, ACVR2A, PLAAT4, CAMP, CDK4, PSMD8, IL17F, PRL, RBP1, NR2C2, PIK3CD, FGR, NR3C2, NENF, SEMA3G, SCG2, BMP6, ACVRL1, IL5, RFXANK, TNFSF12, IL23R, PRDX1, NCR1, CD320, PROK1, CXCL12, CCL19, PAK6, CER1, NTF4, NFATC3, ISG20L2, S1PR1, PDYN, BDNF, KLRC4, CHGA, CRHR1, NPFF, PDCD1, CMTM5, PSME3, TNFRSF6B, LECT2, ACTG1, ANGPTL1, VEGFB, CCL4L1, HCST, PLXNB3, CACYBP, LHCGR, MIF, ICAM1, CD40LG, AGTR2, MAPT, CCL14, TLR8, NFYA, KITLG, HNF4G, HGF, HSP90AB1, LANCL1, SCGB3A1, CRHR2, PIK3R1, TSHB, R3HDML, NFKBIE, ANGPTL2, BPIFB3, HMOX1, CXCL8, HLA-DQA1, CRLF2, HNF4A, DDX17, PSMD7, TNFSF13B, VEGFC, PRKCB, C3AR1, IDO1, S100A14, GALR2, BPIFA2, TNFRSF13B, MCHR1, CCK, HSPA2, MPO, TNFRSF10A, CGB8, CLDN4, IKBKG, TAFA4, CRLF3, TNFRSF10D, NR5A2, NFYB, IFNG, IL2RA, S100A13, LRSAM1, NTF3, DEFB107B, S100A11, KL, SPAG11A, NEO1, UMODL1, TAFA5, CCL18, PLAUR, IFNAR1, HLA-C, BRD8, IL21, MC2R, BPI, IL17C, MX1, SSTR1, TXK, HLA-DRB1, IL1R2, LIF, ILK, ICOS, DEFB128, CGB7, KCNH2, APOBEC3F, CALCRL, MICA, ARG2, DEFB134, PDGFRL, CXCL11, GFAP, CD79B, IFNW1, CTSB, CTSS, TANK, DEFB108B, LILRB3, SEMA3F, GALR3, FGF11, SLPI, IL22RA2, GH2, LIFR, GALP, OBP2B, ESRRG, EPGN, AGRP, NRAS, JAK1, DHX58, TUBB3, FGF16, S100B, KIR2DL4, TMSB15B, NR4A3, KNG1, HLA-A, DCD, PSME2, LTA, MC4R, SLIT1, PSMB8, NPPB, PSMD1, SEMA3B, ENG, NFKBIB, SST, CCL7, CGB2, PLXNB2, AGER, SAA2, TLR3, KIR2DS1, NFYC, ADCYAP1R1, CD70, RABEP2, PLXNA4, DUOX1, CRP, AHNAK, CXCR6, PSMD3, CGB1, IL38, CCR4, KIR3DL3, MTNR1A, CDNF, NMB, TNFSF13, HLA-DPA1, SOS2, IL4, DEFB103B, HSPA4, CCL25, FCGRT, RORB, PLXNC1, TKFC, NOD1, NRG2, IGK, APLNR, CCL23, VAV3, IFNA16, ISG20, UBR1, TGFB2, NRP2, CRLF1, IL2RG, GDF5, MLNR, PSMD10, PPARA, GPR32, TRPC4AP, RABEP1, ECPAS, HTN1, SKIC2, CRABP1, PF4V1, MARCO, PI3, IGF2, IFNA4, MAP2K1, BCL3, RETN, LCN1, C5, GRB2, OXTR, DEFB113, HTR3C, CMTM3, VEGFA, CD48, PPIA, ANGPT4, PROC, NOD2, IL20, GNAI1, SOD1, IL20RA, CIITA, AIMP1, HJV, MAPK14, IAPP, INHBE, ADIPOQ, UTS2, NR4A1, CXCL2, BPIFB6, CD3D, PPP3CC, DEFB110, NPR1, IL37, CCL1, HLA-DPB1, FGA, AVPR2, ACVR1B, PTHLH, PPP3R2, CD3G, FASLG, ROBO1, OGN, OGFR, NR1D2, GDF15, CCL16, NOX4, OPRL1, PTX3, CCL4L2, HMGB1, BMP2, EDNRA, FIGNL2, APOH, CCL17, TLR4, FPR1, ANGPTL6, LMBR1, TNFRSF25, NR1D1, PGLYRP3, AZU1, EPPIN, A2M, IRF5, RSAD2, NFATC4, MCHR2, HLA-DQA2, RLN1, KRAS, FGF19, ELANE, DKK1, S100G, UCN2, STAT1, IL13RA1, CD1C, DUOX2, CLEC4M, FGF8, FGF23, SLC22A17, CLCF1, CXCL13, OBP2A, SEMG1, EED, HFE, STC2, ESRRB, APOBEC3G, TLR2, IL6, JUND, IL36B, ARAF, PSPN, ORM1, THRA, LEFTY1, PMCH, CCN2, PTGDS, CX3CL1, RNASE3, IFNL3, PF4, PROK2, MASP2, PGLYRP4, TNFRSF4, TYMP, TNFRSF12A, FABP6, CCR5, TNFSF8, IL1RAP, IREB2, NGF, CD1E, CCL26, IL12RB1, UCN3, FLT4, RNASE7, SHC1, C5AR1, PTGER3, SEMA6C, CSF1R, CXCL1, TPM2, ELAVL1, ACKR3, SLURP1, UNC93B1, SCT, INHBB, ARTN, NPPA, IL31, BACH2, VDR, RXRB, PRLH, LIMS1, RLN2, TSLP, TNFRSF10B, CRABP2, CCR7, PAK5, FGF17, FAM3B, APOBEC3A, DEFB115, CCL27, LYN, NEDD4, CYSLTR1, C8G, HTR1A, VIP, EIF2AK2, XCR1, SEMG2, PSMD13, EPOR, NAMPT, GPR33, SEMA3D, ESM1, MANF, NR1I2, TNFAIP3, CD22, ADRM1, GHRH, DEFA5, RBP7, DEFB123, IKBKE, PLXNA1, IFNA6, INSL6, IFI30, CD209, EDN2, PDK1, B2M, LBP, IL22RA1, DEFB127, TEK, ESR1, SFTPA2, CCL8, TGFBR2, TNFRSF21, HSP90AA1, TNC, ALB, PTPN6, THRB, OSM, S100A6, IL9R, GHSR, TMSB15A, NUDT6, EGF, LMBR1L, TNFRSF17, TINAGL1, S100A7, IL3RA, TNFSF9, LTF, REG1A, PTGS2, KLRC2, LOC105379528, IL1RN, DEFB103A, FGF13, ADA2, ANXA6, FGF6, BMPR1A, RLN3, TYK2, OASL, BIRC5, DEFB126, BMP10, APOBEC3C, SEMA4B, ANGPTL3, AMHR2, FGF3, CMTM2, DEFB105A, TNFRSF9, IRF7, CREB1, HTR3B, ACVR2B, IL17RE, IL17A, PPY, TGFBR3, PTGDR2, JAK2, PDF, GNRHR, ZYX, GMFB, OPRD1, IL36R, CALCR, LACRT, VAV2, CCL11, F2R, DLL4, CRH, PLTP, ADRB2, IL31RA, EDNRB, NRG1, CD40, SPINK5, APOD, DEFB1, VGF, PTGFR, INS-IGF2, DAXX, MBL2, FGF9, S1PR2, CXCL17, AVPR1B, PDGFRA, S100P, SPAG11B, IL7, GRK2, NTS, HDGFL3, MAPK1, RNASE2, SSTR5, SDC2, CHP2, LAT, NCR2, CALR, PROCR, GDF6, HSPA1L, CXCR5, NR6A1, IFNE, CD74, FURIN, GBP2, IL20RB, GRP, CCL24, NR2F1, BPIFB1, BRAF, PI15, CRIPTO3, NR2E3, TLR7, ARRB1, HAMP, IFNA14, IL13, IL10RB, FGFR4, NOX1, MX2, THBS1, BMP8A, BPIFA1, CSF2RB, IGF1, NR1H4, IL25, HLA-B, SEMA6D, PTH2, TNFSF4, CD244, IL32, PLXND1, FLT3LG, PSMD4, APLN, SHC2, TPT1, IL17RB, FCER1G, INHBC, HSPA5, IFNA5, CD72, AMH, IL3, HLA-DRB3, CCL2, ZC3HAV1, IL36A, TGFBR1, DEFB129, PTPN11, ULBP2, TAP2, PTN, IGL, MUC4, RAET1E, CCR1, OPRK1, RELA, TNFSF18, CD86, FGF21, LTB4R, HLA-G, CORT, TLR1, IFNGR2, PGR, DEFB104B, SYTL1, FGF22, MET, MICB, AKT1, TG, ELN, PLXNB1, ULBP3, EDN3, FABP7, CALCA, PTK2B, CHUK, PAK2, IFNA8, BPIFB4, IFNAR2, IL2RB, S100A8, SOCS3, IL2, RXFP3, CXCL3, CXCL10

Column: Data_Sheet_2.xlsx-C_89_gene-89_Gene_list
Caption: Medium, and Immunity_L (Immunity Low) (The reference gene list can be obtained in the **Supplementary Material A**)  Click here for additional data file
Genes (89): CMKLR1, IL18RAP, LCP2, XCR1, CCR7, IFNG, CD3G, ZAP70, TNFSF13B, IL12B, CXCL13, CD8A, IL2RA, IL9R, KLRC4, HLA-DQA1, ITK, CHIT1, TNFRSF17, CNTFR, CXCR5, LTA, NCR1, CCL25, FCGR3A, CSF2RB, KIR3DL2, CXCR3, CD48, IL10RA, RAC2, HCST, CCL19, CD19, CCL4, BTK, HLA-DPA1, CXCR6, CCL18, CD86, IL2RG, CD3E, GNLY, CD79A, GRAP2, CD247, IL16, CXCL11, PDCD1, CYBB, KLRK1, KLRD1, XCL2, CXCL9, HLA-DPB1, CCR5, GMFG, ITGAL, LCK, ITGB2, IL21R, CD28, TYROBP, CD209, TNFRSF9, SH2D1A, CD244, FCER1G, KLRC1, IL2RB, NCR3, CTLA4, CCL13, IL12RB1, CCL5, FASLG, PRKCB, LYZ, TLR8, ICOS, PRF1, TNFRSF13B, GZMB, CCL4L2, CD3D, CCL3, KLRC2, KIR2DL4, PTPRC

Column: fcell-09-671736.nxml--Gene_markers
Caption: all of the immune cells. These results were also verified using the GEPIA database (**Table 4**)  Correlation analysis between two hub genes and immune cells markers in GEPIACD8ACD8BCD3DCD3ECD2CD19CD79ACD86CD115 (CSF1R)CCL2CD68IL10CD163VSIG4MS4A4ACD66b (CEACAM8)CD11b (ITGAM)CCR7KIR2DL1KIR2DL3KIR2DL4KIR3DL1KIR3DL2KIR3DL3KIR2DS4HLA-DPB1HLA-DQB1HLA-DRAHLA-DPA1BDCA-1(CD1C)BDCA-4(NRP1)CD11c (ITGAX)T-bet (TBX21)STAT4STAT1IFN-γ (IFNG)TNF-α (TNF)PD-1 (PDCD1)CTLA4LAG3TIM-3 (HAVCR2)GZMB
Genes (31): KIR2DL3, KIR2DL4, CCR7, CD19, STAT4, LAG3, CD3E, KIR3DL2, KIR2DL1, KIR2DS4, HLA-DPB1, KIR3DL1, VSIG4, HLA-DPA1, CCL2, CD2, GZMB, HLA-DQB1, CD163, STAT1, CD8A, HLA-DRA, CD8B, CD68, CD79A, CTLA4, MS4A4A, CD86, CD3D, IL10, KIR3DL3
